Paper: PMC6772109
Gene lists read by software from the paper's tables and supplementary files (Rummagene). Names were converted to human gene symbols, whatever the organism studied; row order is not kept.

Column: JCP-234-22687-s002.docx-0-gene
Caption: Supporting information  Click here for additional data file
Genes (655): TMSB4Y HCAR1 ONECUT2 GBP7 IMPG2 ENTHD1 CLYBL CAMKV LARGE2 SPINK6 GUCY1B1 SOCS1 CCN4 KRT39 ASPN CELSR3 ADGRD2 KRTAP4-5 TMEM235 ATP2A3 SIRPG TMEM151B PSTPIP1 AFF3 THSD4 KLHDC7B CACNA1B LAIR2 TMEM89 BEND7 ONECUT3 ZFR2 PHKA1 CAPN5 CAB39L ZNF80 TFEC GZMB FOXS1 DKK1 SFTPA2 ASCL4 GLP1R CEBPE CIMIP1 ARHGEF33 ELOVL2 LYPD4 RTL1 CATSPER4 PYGL TBR1 COLEC11 NR0B1 COL6A3 E2F1 CMTM1 RXFP3 CACNG2 PLA2G4C RHOF KRT20 GPR176 SLC35G3 ASPNAT TLE6 PLA2G2D TNFRSF25 OLFML2B UNC13A CCDC14 KCNJ10 RIPOR3 ZBP1 NCR1 CFAP263 PLXNA1 COL4A1 VCAM1 FAM241B TMEM232 TFPI2 SNAP25 RHBDL3 FRMD5 NANOS2 PNMA3 AQP1 DNAAF6 WWC1 SOX1 USP2 RP1 TPT1 H1-7 KRTAP3-1 LBX2 PGGHG KRTAP4-3 ADAMTSL2 GTSF1L ANXA1 MPZL3 GOLGA8A ARHGAP4 MS4A1 SYNGR3 DKKL1 RNASE10 IL12RB2 CDX1 RBM24 TMEM200C KIR2DL1 HSD17B6 DTHD1 C8G CAPN8 GNG8 AMHR2 PCDH17 SP9 CTLA4 SPDYA CD40LG ZIC2 KLHL35 FCRLA KLHL41 FCRL5 CSMD2 KNTC1 GNLY PAK3 GDPD4 NUCB2 KIF25 IL13 ADAMTS2 JAKMIP1 CDH18 IL4I1 SCNN1D PCDH20 AMZ1 PHYH LELP1 PRSS57 SPOCK1 PPARG IER5L FADD WNT7A IL17REL GAD2 PBX4 CCR8 TLX2 SLAMF8 SLFN14 PILRA SMC1B ADPRHL1 COL12A1 RHOXF1 MAST1 GRIP2 PDE4B LHX2 TDRD6 NTRK1 ACAN EPS8L2 C19orf84 DEFB118 GABRR2 DNER ZGLP1 ADAM12 TTLL9 ZBTB32 TRIML2 NIPAL1 KRTAP10-8 TNFRSF9 FMNL3 PRRT2 NPS LIMD2 WIF1 MT4 KRTAP4-2 ZP3 INSM1 MT1X CACNB2 SLC17A9 MYOT GRB14 CHRNB4 MGST2 PXYLP1 SPDYE2 PNLDC1 FEM1A KLRF1 TEX22 TTC24 C4orf50 KRTAP2-2 PRPH2 CHN1 NKX6-2 SERPINA9 CRTAC1 TEX26 CCBE1 ANKFN1 ABCD2 CHST2 AZIN2 CRX ANKLE1 FBXO41 SPINK8 IL27 CAMK2N2 IL2RA CAST CSRNP1 RNF212 SEC61G HMSD DRGX SEMG1 PGD CIDEC EOMES WDR97 EPYC PKLR BMP8A SPATC1 P2RX6 TMEM114 FMN1 SPATA4 CCL15 SALL4 RASL12 SHCBP1L ZAN MMP19 CCL25 KCNS1 TMEM150B ITGAM MESP2 DMRTC2 ZNF469 HAPLN1 SLC35C1 TTC16 CASQ2 RHEX DOK3 CIMAP3 ADCY10 IL22RA2 TTBK1 OR5C1 PRND SLC5A2 PTX4 ANKRD1 UPK3A SERTM1 LSAMP ZCCHC18 ZPBP2 NKX2-3 COL8A1 TSPAN19 TMPRSS9 FOXA2 CYP4F11 ACP4 SGIP1 ANGPT2 CARMIL2 PCOLCE2 IGLL5 DCC MYO1G RUNX3 SSTR2 EMP1 KLHL14 UGT1A4 KCNAB3 BLK HMX2 STRA6 A4GNT TNFRSF8 KLRK1 PITX2 JCHAIN TRIM67 AADAC KRTAP10-7 MAPKAPK3 SLC35G5 TMEM272 CLEC4E HTR1F STAG3 SERPINB1 KRTAP24-1 CLDN23 CTSG KRTAP13-1 GPR141 DEFA3 CCL5 ITGA1 IL21R KRTAP4-12 IDO2 TRAF1 SMIM43 TYRP1 STOML3 MYL2 BTN1A1 MSH5 FOXP3 BARX2 CYP3A4 KRTAP4-4 DRC3 MEIOSIN FOXD4L1 STK39 CLDN8 CEND1 IL12RB1 ADH1B SLC5A9 GALNT12 CD27 ZYG11A GRIN2A CFAP141 MYL1 BTC SHOX2 SDK1 DDX43 SYTL5 ITGA2B IGDCC3 ASB4 SLC44A3 SNTN AVPR2 TIMP4 COL8A2 CYSLTR2 SIGLEC12 RSPH1 MUC17 PDGFRB INSM2 HAVCR1 FAM221B CCNA1 CD38 COL6A2 NOX4 TIGD3 TPTE FCRL1 SLC2A7 SH2D4B CLEC1B ASNS PDLIM2 IL40 CREB3L3 SMAGP LHX9 CCL26 CHGB PWWP3B GPHA2 RBPJL CHIT1 ANKRD53 POU5F1 CD79A C20orf204 INSRR HORMAD1 ZSCAN10 HTR3E LGR5 AMER2 COBL SPIB GRIA3 ADRB3 SHROOM3 TREML1 GBX1 DPEP1 EPHA2 IL21 HNF1A MYO7A INSYN2A HOXA6 FCHO1 OR5M11 YJEFN3 MS4A14 AIRE TSPAN16 SLC16A8 CPXM1 TRPC3 TMEM130 CAPSL GPC2 TRPC6 CATSPERH ZNF560 CLEC17A STAR CLEC6A C5orf46 TNFSF4 DUSP5 SEMA3G RAB39A CXCL13 TSGA10IP SYT14 FCRL3 SLC22A11 IFI30 GOT1 CRYGD SP140 KASH5 SLC15A3 DES NANOG ABCB4 ARSF LAT PAG1 ADAMTS12 CTSE CSH2 PGLYRP2 NTN3 NKD2 ITGAD GSTA2 PFKM APBA2 BEST2 C1orf116 REEP6 KRTAP3-2 RAB17 KRTAP7-1 HSPB7 TMC4 AICDA CNGA1 ATP6V0A4 KRTAP3-3 ECEL1 EML5 CTTN CHTF18 ZFP42 FCRL4 TINAG CFTR FOXRED2 SPSB4 C8orf34 COL6A1 GFI1 LAX1 TIGIT AIPL1 PRR23C A1BG TBC1D26 VRTN SPATA31F1 CPAMD8 ITGAX MAJIN KRT4 ZIC5 SLFN12L KLRC2 KRTAP2-1 KCNRG SLC14A2 GPR150 TCF24 TNFRSF4 HOATZ PLS1 MIXL1 SAA2-SAA4 SLC6A7 SHISAL2A SMPX RSPH6A MEI1 GMDS GRK7 SLC28A3 CD19 KRTAP1-3 SYCP2 ACSM1 SPAG4 ACTN3 SIAE POU4F1 APOBEC3H KCNJ18 SLC26A9 ACOD1 UGT2A1 FNDC1 BRINP1 PRSS53 OR51E1 NKX3-2 HS3ST1 PROX2 SSTR3 HEATR9 FCRL2 HTN3 RNFT2 KCNF1 ERVMER34-1 PPP1R3C GYS2 SP7 COL4A2 IRF9 MYF6 ELOVL6 ITGA11 TCP11 KLHDC7A LYG1 CXCR5 ETV3L TMEM156 F2RL2 LAG3 SHISA7 ADAM33 SLC22A6 TREML2 DNAJB13 EPO CBLN2 RSPO1 LRRC9 EHD3 NPHS1 ZC3H12D ACOXL CALHM4 ABCA6 TTC29 UGT1A8 ZNF541 NCALD C1orf167 DCT CFAP52 CLEC12A RYR3 ARMC3 MS4A12 CHRNA6 TSPAN6 H3C7 PTX3 ICOS RXFP1 MSS51 AMY2B CCL11 ANKRD66 AKAP5 NANOS3 KRTAP4-8 GNRH1 DNAH3 TNFRSF18 OR7D4 TMC8 DDX11 PAPLN ADAMTS14 DNMT3L LRRC74A GARIN5B TRNP1 TMEM26 IGLL1 HENMT1 PTPN7 CAVIN2 ATP7B NETO1 VWCE TRIM73 FBXO43 UGT2B17 TERT ADCY2 PIEZO2 COL16A1 ALKBH6 ST3GAL4 GPR161 PLIN1 ONECUT1 ANGPTL5 CLDN14 FADS2 F5 CXCR2 POU2F2 BRICD5 PRF1 MOV10L1 PHACTR3 DEFB124

Column: JCP-234-22687.nxml--DMGs
Caption: STK33, GPR150, INSM1, and EPHX3 were proven to be prognostic factors for HNC (Table **2**)  Univariate and multivariate Cox analysis for five DMGsHRlowerEPHX3STK33GPR150PAX9INSM1
Genes (6): STK33 EPHX3 INSM1 HR PAX9 GPR150
